Paper: PMC4024105
Gene lists read by software from the paper's tables and supplementary files (Rummagene). Names were converted to human gene symbols, whatever the organism studied; row order is not kept.

Column: v1.xml-Table_2-Proteinname
Genes (19): MAP1B TSC2 SHANK1 PAK1 GRIN2A SEMA3F PTEN GRIN2B CYFIP2 MMP9 APP RGS5 FMR1 AGAP2 SOD1 SHANK3 RPS6KB1 HCN1 PTPN5
